Paper: PMC6033342
Gene lists read by software from the paper's tables and supplementary files (Rummagene). Names were converted to human gene symbols, whatever the organism studied; row order is not kept.

Column: oncotarget-09-28532-s002.xlsx-GSE21032_Mets-Variable
Caption: 10–4; FDR = 0.01. Additional results for all six HIST1 genes are shown in **Supplementary Table 1**
Genes (6): H3C3 H1-1 H2AC4 H3C6 H4C1 H4C8

Column: oncotarget-09-28532-s008.xls-Sheet1-Unnamed_1
Caption: HIST1H1A or control group. Three distinct clusters were identified based on their functional characteristics (**Supplementary Tables 9**)
Genes (67): EN1 CEBPB TFCP2L1 FGF5 NOS2 HAS3 SERPINB1 LBH JAM2 CYP2F1 PLIN1 GDNF GPA33 BCL9L CPT1C WNT3A HAS2 TIMP3 IL6 TBXT CFD SDC4 GFI1B IGFBP5 WIF1 CCND2 TNN GATA4 NDNF TNXB GADD45G DKK2 TGFB3 GLI1 BACE1 BGN IGF2BP1 ANGPT1 DCUN1D3 ACTA2 ATOH1 CDH2 SOX9 KDR CCN2 WNT5A SSTR2 ZIC1 DKK1 COL2A1 TNC EDN1 CACNA1G NKX2-5 TGFB1 THBS1 PDGFA PORCN ACAN DVL2 OLIG1 NGFR ESRRB CAMK4 PNPLA3 ALPL CD44

Column: oncotarget-09-28532.nxml--Gene_symbol
Caption: microarray analysis, there were several NE genes that are associated with aggressive PC (Table **2**)  Microarray data analysis of neuroendocrine gene transcripts dysregulated in LNCaP cells over-expressing HIST1H1AARAURKACHGACHGBKLK3NCAM1SYPUBE2C
Genes (8): AR CHGB UBE2C CHGA KLK3 AURKA NCAM1 SYP

Column: oncotarget-09-28532-s009.xls-Sheet0-2000-2017_QIAGEN_All_rights_reserved
Genes (39): SOX9 TLE3 SMO SFRP4 FZD7 TP53 TGFB1 DKK2 FZD2 SOX1 WNT2B GJA1 WNT3A WNT3 WNT6 DKK1 WNT10B MAP4K1 PPP2R2C DKK3 SOX4 SOX12 FZD9 WIF1 WNT8B SFRP5 CDH2 WNT16 RARB AKT1 WNT7A DVL2 CD44 WNT4 TGFB3 ILK SOX2 UBC WNT5A
